Gene lists read by software from the paper's tables and supplementary files (Rummagene). Names were converted to human gene symbols, whatever the organism studied; row order is not kept.

Genes (28): B2M, BACH2, BTLA, CCL16, CCL17, CCL5, CD1A, CD2, CD4, CD40, CD83, CD8A, CLEC4C, CMA1, CXCL10, DDX4, EVI2B, GPR146, HLA-E, IDO1, IFNG, IL12RB2, ITM2C, KLRC1, PDCD1, PMCH, PRF1, VSIR
Column: Table_2.xlsx-Sheet1-Unnamed_1
Caption: (version 1.38.2) (18). The relevant markers of immune cells and pathways are shown in **Supplementary Table 2**  Click here for additional data file

Genes (26): BANK1, CCL22, CD19, CD1E, CD226, CD274, CD38, CD58, CD68, CXCL13, CXCR3, GZMA, HLA-A, HSD17B11, IFIT1, KLRF1, LAG3, LAIR2, LAMP3, MS4A2, PLAT, SELP, TBX21, TMPRSS6, TPO, VSIR
Column: Table_2.xlsx-Sheet1-Unnamed_2
Caption: (version 1.38.2) (18). The relevant markers of immune cells and pathways are shown in **Supplementary Table 2**  Click here for additional data file

Genes (23): AHR, BLK, CCL1, CCND1, CD160, CD209, CD27, CD70, CD8B, CLEC5A, CTLA4, CTSC, CXCR5, GZMB, HLA-C, IFIT2, KDM6B, LGALS9, SMAD2, TAP1, TGFBR2, THEMIS2, TPSAB1
Column: Table_2.xlsx-Sheet1-Unnamed_3
Caption: (version 1.38.2) (18). The relevant markers of immune cells and pathways are shown in **Supplementary Table 2**  Click here for additional data file

Genes (18): BTLA, CCL13, CD244, CD28, CXCL10, CXCL2, CXCR6, CYBB, GLYR1, ICOSLG, IFIT3, IL3RA, LAPTM4B, LGMN, MEGF9, PDCD1LG2, STAT4, TNFRSF9
Column: Table_2.xlsx-Sheet1-Unnamed_4
Caption: (version 1.38.2) (18). The relevant markers of immune cells and pathways are shown in **Supplementary Table 2**  Click here for additional data file

Genes (16): CCL14, CD274, CD38, CD40LG, CD79A, CXCL13, FUCA1, GATA3, HLA-DQB1, ICOS, IRF7, MNDA, NECTIN3, PLAUR, SLAMF1, TFRC
Column: Table_2.xlsx-Sheet1-Unnamed_5
Caption: (version 1.38.2) (18). The relevant markers of immune cells and pathways are shown in **Supplementary Table 2**  Click here for additional data file

Genes (17): AIM2, CD79B, CD80, CTLA4, CXCL9, F5, GPNMB, HLA-DQB2, ICOS, IL12RB2, IL26, IRF8, ISG20, NLRP12, RNF145, TGFBR3, TNFSF14
Column: Table_2.xlsx-Sheet1-Unnamed_6
Caption: (version 1.38.2) (18). The relevant markers of immune cells and pathways are shown in **Supplementary Table 2**  Click here for additional data file

Genes (16): FCRL1, GNLY, HAVCR2, HLA-DQA2, HS3ST2, IL11RA, LILRA4, LTA, MMP7, MX1, NETO2, PADI4, PDCD1LG2, SLAMF1, TIGIT, TNFSF15
Column: Table_2.xlsx-Sheet1-Unnamed_7
Caption: (version 1.38.2) (18). The relevant markers of immune cells and pathways are shown in **Supplementary Table 2**  Click here for additional data file

Genes (16): ADAT2, CCL11, CSF2, FCRL3, GZMB, HLA-DQA1, ICAM1, KLRD1, LAG3, LGMN, MX2, PHEX, SELL, TIGIT, TNFRSF18, TNFSF18
Column: Table_2.xlsx-Sheet1-Unnamed_8
Caption: (version 1.38.2) (18). The relevant markers of immune cells and pathways are shown in **Supplementary Table 2**  Click here for additional data file

Genes (15): CD70, CHST2, HLA-A, HVCN1, IFNG, IL4I1, IRF4, LAIR1, MMP9, MX2, PLD4, RSAD2, TNFRSF25, TNFSF4, TRANK1
Column: Table_2.xlsx-Sheet1-Unnamed_9
Caption: (version 1.38.2) (18). The relevant markers of immune cells and pathways are shown in **Supplementary Table 2**  Click here for additional data file

Genes (14): CTLA4, CXCL9, HLA-DMA, IL12A, IL33, PRKCQ, PTCRA, RALGPS2, TIGIT, TM4SF19, TNFRSF4, TNFSF10, TNFSF8, TNFSF9
Column: Table_2.xlsx-Sheet1-Unnamed_10
Caption: (version 1.38.2) (18). The relevant markers of immune cells and pathways are shown in **Supplementary Table 2**  Click here for additional data file

Genes (9): ANXA1, CXCL12, FCRL5, HLA-DOB, ICOSLG, IL12B, NFE2L3, TNFRSF8, TNFSF9
Column: Table_2.xlsx-Sheet1-Unnamed_11
Caption: (version 1.38.2) (18). The relevant markers of immune cells and pathways are shown in **Supplementary Table 2**  Click here for additional data file

Genes (8): CXCL10, HLA-DRB1, IRF1, KIR3DL1, LIMA1, SIRPG, TLR2, TNFRSF9
Column: Table_2.xlsx-Sheet1-Unnamed_12
Caption: (version 1.38.2) (18). The relevant markers of immune cells and pathways are shown in **Supplementary Table 2**  Click here for additional data file

Genes (8): BMPER, CD86, HFE, IL1R2, LPXN, PLA2G2D, PRF1, TNFSF14
Column: Table_2.xlsx-Sheet1-Unnamed_13
Caption: (version 1.38.2) (18). The relevant markers of immune cells and pathways are shown in **Supplementary Table 2**  Click here for additional data file

Genes (7): BMP8A, HLA-B, ICOS, IL2RG, ITGA2, PDCD1, STAT1
Column: Table_2.xlsx-Sheet1-Unnamed_14
Caption: (version 1.38.2) (18). The relevant markers of immune cells and pathways are shown in **Supplementary Table 2**  Click here for additional data file

Genes (7): CCL5, CXCL11, HLA-DRB5, HSDL2, LAIR1, MX1, TBX21
Column: Table_2.xlsx-Sheet1-Unnamed_15
Caption: (version 1.38.2) (18). The relevant markers of immune cells and pathways are shown in **Supplementary Table 2**  Click here for additional data file

Genes (6): HLA-DOA, HMOX1, HTATIP2, IL21R, LCK, TNFRSF8
Column: Table_2.xlsx-Sheet1-Unnamed_16
Caption: (version 1.38.2) (18). The relevant markers of immune cells and pathways are shown in **Supplementary Table 2**  Click here for additional data file

Genes (6): CD276, FKBP1A, HLA-DPB1, IL17B, TNFSF15, TRAF3IP3
Column: Table_2.xlsx-Sheet1-Unnamed_17
Caption: (version 1.38.2) (18). The relevant markers of immune cells and pathways are shown in **Supplementary Table 2**  Click here for additional data file

Genes (6): CD86, HLA-DRA, TIGIT, TIRAP, TNFRSF14, TNFRSF9
Column: Table_2.xlsx-Sheet1-Unnamed_18
Caption: (version 1.38.2) (18). The relevant markers of immune cells and pathways are shown in **Supplementary Table 2**  Click here for additional data file

Genes (5): CCR8, IDO2, IL33, ILF2, MAL
Column: Table_2.xlsx-Sheet1-Unnamed_19
Caption: (version 1.38.2) (18). The relevant markers of immune cells and pathways are shown in **Supplementary Table 2**  Click here for additional data file

Genes (5): CD276, CX3CR1, LILRB1, LTA, PTGES
Column: Table_2.xlsx-Sheet1-Unnamed_20
Caption: (version 1.38.2) (18). The relevant markers of immune cells and pathways are shown in **Supplementary Table 2**  Click here for additional data file

Genes (6): CCR8, CD40, DOK2, HLA-F, SLC35F2, TNFRSF12A
Column: Table_2.xlsx-Sheet1-Unnamed_21
Caption: (version 1.38.2) (18). The relevant markers of immune cells and pathways are shown in **Supplementary Table 2**  Click here for additional data file

Genes (6): CD6, HLA-G, IL21R, SCARB1, TNFRSF4, TNFSF12
Column: Table_2.xlsx-Sheet1-Unnamed_22
Caption: (version 1.38.2) (18). The relevant markers of immune cells and pathways are shown in **Supplementary Table 2**  Click here for additional data file

Genes (6): AHCYL1, CD14, CSF3, HLA-DMB, PAG1, TNFSF14
Column: Table_2.xlsx-Sheet1-Unnamed_23
Caption: (version 1.38.2) (18). The relevant markers of immune cells and pathways are shown in **Supplementary Table 2**  Click here for additional data file

Genes (6): BLNK, HHLA2, HLA-DPA1, LAX1, SOCS2, TNFSF4
Column: Table_2.xlsx-Sheet1-Unnamed_24
Caption: (version 1.38.2) (18). The relevant markers of immune cells and pathways are shown in **Supplementary Table 2**  Click here for additional data file

Genes (5): BMP3, CD244, ETV7, IFIT3, PLEK
Column: Table_2.xlsx-Sheet1-Unnamed_25
Caption: (version 1.38.2) (18). The relevant markers of immune cells and pathways are shown in **Supplementary Table 2**  Click here for additional data file

Genes (5): BCL2L1, CD274, CX3CL1, PIK3CD, RETNLB
Column: Table_2.xlsx-Sheet1-Unnamed_26
Caption: (version 1.38.2) (18). The relevant markers of immune cells and pathways are shown in **Supplementary Table 2**  Click here for additional data file

Genes (5): BMP5, HAVCR2, IFIT2, RRAGB, SLAMF1
Column: Table_2.xlsx-Sheet1-Unnamed_27
Caption: (version 1.38.2) (18). The relevant markers of immune cells and pathways are shown in **Supplementary Table 2**  Click here for additional data file

Genes (5): ACSL4, CD27, CXCR2, ISG15, XCL1
Column: Table_2.xlsx-Sheet1-Unnamed_28
Caption: (version 1.38.2) (18). The relevant markers of immune cells and pathways are shown in **Supplementary Table 2**  Click here for additional data file

Genes (5): BTLA, CHRNA6, GPR171, OAS2, TNFRSF10D
Column: Table_2.xlsx-Sheet1-Unnamed_29
Caption: (version 1.38.2) (18). The relevant markers of immune cells and pathways are shown in **Supplementary Table 2**  Click here for additional data file

Genes (5): BATF, BMP2, LGALS9, REL, XCL2
Column: Table_2.xlsx-Sheet1-Unnamed_30
Caption: (version 1.38.2) (18). The relevant markers of immune cells and pathways are shown in **Supplementary Table 2**  Click here for additional data file

Genes (5): CXCL14, LAX1, OAS3, TBX21, TMIGD2
Column: Table_2.xlsx-Sheet1-Unnamed_31
Caption: (version 1.38.2) (18). The relevant markers of immune cells and pathways are shown in **Supplementary Table 2**  Click here for additional data file

Genes (5): ADPRH, CCL28, CD2, CD28, CD44
Column: Table_2.xlsx-Sheet1-Unnamed_32
Caption: (version 1.38.2) (18). The relevant markers of immune cells and pathways are shown in **Supplementary Table 2**  Click here for additional data file

Genes (5): CD48, CD53, CXCL3, PPARG, TNFRSF4
Column: Table_2.xlsx-Sheet1-Unnamed_33
Caption: (version 1.38.2) (18). The relevant markers of immune cells and pathways are shown in **Supplementary Table 2**  Click here for additional data file

Genes (5): ANKRD10, BMP6, BST2, KLHL6, TNFRSF25
Column: Table_2.xlsx-Sheet1-Unnamed_34
Caption: (version 1.38.2) (18). The relevant markers of immune cells and pathways are shown in **Supplementary Table 2**  Click here for additional data file

Genes (5): CCL21, CD274, CD40LG, OAS1, SLAMF6
Column: Table_2.xlsx-Sheet1-Unnamed_35
Caption: (version 1.38.2) (18). The relevant markers of immune cells and pathways are shown in **Supplementary Table 2**  Click here for additional data file

Genes (5): ADORA2A, CASP1, CD40, CXCL9, NOX1
Column: Table_2.xlsx-Sheet1-Unnamed_36
Caption: (version 1.38.2) (18). The relevant markers of immune cells and pathways are shown in **Supplementary Table 2**  Click here for additional data file

Genes (5): CCL23, LY75, PLA2G2A, SIT1, VTCN1
Column: Table_2.xlsx-Sheet1-Unnamed_37
Caption: (version 1.38.2) (18). The relevant markers of immune cells and pathways are shown in **Supplementary Table 2**  Click here for additional data file

Genes (5): CD160, IFIT1, IL6, NPTN, TNFRSF4
Column: Table_2.xlsx-Sheet1-Unnamed_38
Caption: (version 1.38.2) (18). The relevant markers of immune cells and pathways are shown in **Supplementary Table 2**  Click here for additional data file

Genes (5): CD44, CD79A, IFITM3, SSTR3, TNFRSF18
Column: Table_2.xlsx-Sheet1-Unnamed_39
Caption: (version 1.38.2) (18). The relevant markers of immune cells and pathways are shown in **Supplementary Table 2**  Click here for additional data file

Genes (5): CD247, GRSF1, IL17RD, IL1RN, TNFSF18
Column: Table_2.xlsx-Sheet1-Unnamed_40
Caption: (version 1.38.2) (18). The relevant markers of immune cells and pathways are shown in **Supplementary Table 2**  Click here for additional data file

Genes (52): AIM2, BAK1, BAX, CASP1, CASP3, CASP4, CASP5, CASP6, CASP8, CASP9, CHMP2A, CHMP2B, CHMP3, CHMP4A, CHMP4B, CHMP4C, CHMP6, CHMP7, CYCS, ELANE, GPX4, GSDMA, GSDMB, GSDMC, GSDMD, GSDME, GZMA, GZMB, HMGB1, IL18, IL1A, IL1B, IL6, IRF1, IRF2, NLRC4, NLRP1, NLRP2, NLRP3, NLRP6, NLRP7, NOD1, NOD2, PJVK, PLCG1, PRKACA, PYCARD, SCAF11, TIRAP, TNF, TP53, TP63
Column: Table_1.xlsx-Sheet1-Supplementary_Table_S1_Pyroptosis-related_genes; Table_1.xlsx-Sheet1-Unnamed_1
Caption: Database (MSigDB, http://www.gsea-msigdb.org/gsea/msigdb) and recent studies (15, 16), and the genes are presented in **Supplementary Table 1**  Click here for additional data file

Genes (50): AIM2, BAK1, BAX, CASP1, CASP3, CASP4, CASP5, CASP6, CASP8, CASP9, CHMP2A, CHMP2B, CHMP3, CHMP4A, CHMP4B, CHMP4C, CHMP6, CHMP7, CYCS, ELANE, GPX4, GSDMA, GSDMB, GSDMC, GSDMD, GSDME, GZMA, GZMB, HMGB1, IL18, IL1B, IL6, IRF1, IRF2, NLRC4, NLRP1, NLRP2, NLRP3, NLRP6, NOD1, NOD2, PJVK, PLCG1, PRKACA, PYCARD, SCAF11, TIRAP, TNF, TP53, TP63
Column: Table_5.xlsx-Sheet1-Supplementary_Table_S5_Correlation_analysis_between_pyroptosis-related_genes_and_lncRNAs
Caption: analysis (|R2| > 0.4, P < 0.001), 664 pyroptosis-related lncRNAs were identified in HCC (**Supplementary Table 5**)  Click here for additional data file

Paper: PMC8927701
